Paper: PMC3652804
Source: Rummagene, which extracts columns of genes from supplementary tables. Genes are given as human symbols even where the study used another organism, and not in the table's order.

Column: v1.xml-Table_2-Gene
Genes (30): AKT1, AKT2, AKT3, FOXO1, FOXO3, FOXO4, GHR, GHRH, GHRHR, IGF1, IGF1R, IGFBP1, IGFBP2, IGFBP3, IGFBP4, IGFBP5, IGFBP6, INS, INSR, INSRR, IRS1, IRS2, IRS4, PDPK1, PIK3CA, PIK3CB, PIK3R1, PIK3R2, PTEN, SHC1

Column: v1.xml-Table_3-CHS_n_1076
Genes (10): AKT1, FOXO1, FOXO3, GHR, GHRHR, IGF1R, IGFBP3, IGFBP4, IGFBP5, PTEN
